Source: Rummagene, which extracts columns of genes from supplementary tables. Genes are given as human symbols even where the study used another organism, and not in the table's order.

Genes (5): CP CAD GC PC BID
Column: v1.xml-Table_4-Gene_Symbol

Paper: PMC4589154
